Paper: PMC11221891
Gene lists read by software from the paper's tables and supplementary files (Rummagene). Names were converted to human gene symbols, whatever the organism studied; row order is not kept.

Column: bbae316.nxml-Table_1-Gene_name
Genes (9): IFIT3, OARD1, POLG2, RBM27, RTL8B, ST3GAL1, SUFU, TBX1, USB1
